Paper: PMC9396374 (part 1 of 2)
Source: Rummagene, which extracts columns of genes from supplementary tables. Genes are given as human symbols even where the study used another organism, and not in the table's order.

Column: Table_5.XLSX-Table_S5-YFPS_genes
Caption: of 945 AR-associated target genes were obtained (Supplementary Table 4). About 140 AR/YPFS-related genes (**Supplementary Table 5**)  Click here for additional data file
Genes (497): ABCG2 ABL1 ACACB ACHE ACP1 ADAMTS5 ADCY1 ADK ADORA1 ADORA2A ADORA2B ADRA1B ADRA2A ADRA2B ADRA2C ADRB3 AKR1A1 AKR1B10 AKR1C1 AKR1C2 AKR1C3 AKR1C4 AKT2 ALDH2 ALK ALOX12 ALOX15B ALPG ALPL AMY1A ANPEP AOC3 APEX1 APH1A APH1B APP ASAH1 ATIC ATM ATP4B AURKA AURKB AVPR1A AVPR2 AXL BACE1 BAD BAZ2A BAZ2B BMP1 BMX BRAF BRD4 BRS3 BTK CA1 CA12 CA13 CA14 CA2 CA3 CA4 CA5B CA6 CA7 CA9 CACNA1B CAMK2B CASP7 CASR CBR1 CCKBR CCNA1 CCNA2 CCNB1 CCNB2 CCNB3 CCNC CCND1 CCND2 CCND3 CCNE1 CCNE2 CCNT1 CCR2 CD38 CD81 CDC25A CDC25B CDC25C CDC42BPA CDC7 CDK1 CDK2 CDK4 CDK5 CDK5R1 CDK6 CDK7 CDK8 CDK9 CES2 CHEK1 CHEK2 CHRNA4 CHRNA7 CHRNB2 CHUK CLK1 CLK2 CLK3 CLK4 COMT COQ8B COXFA4 CPT1A CRHR1 CSF1R CSK CSNK1D CSNK1G1 CSNK2A1 CSNK2A2 CTSB CTSD CTSK CTSL CTSS CTSV CYP17A1 CYP19A1 CYP1A1 CYP1A2 CYP51A1 DAO DAPK1 DAPK2 DAPK3 DBF4 DHCR7 DHFR DNM1 DNMT3A DRD1 DRD2 DRD3 DRD4 DUSP3 DUT DYRK1A DYRK1B DYRK2 EDNRA EDNRB EGLN1 EIF2AK2 EIF4A1 ELOVL6 EP300 EPHA1 EPHA2 EPHA3 EPHA4 EPHA5 EPHA6 EPHB2 EPHB3 EPHB4 EPHX1 EPHX2 ERCC5 ERN1 ESRRA ESRRB EZR F10 F13A1 F2 F2R F3 F9 FAAH FABP1 FABP2 FABP3 FABP5 FASN FDFT1 FEN1 FFAR1 FGFR1 FGR FKBP1A FLT1 FLT3 FLT4 FNTA FNTB FOLR1 FOLR2 FPGS FPR1 FPR2 FYN GABBR1 GABRA1 GABRA3 GABRA5 GABRB3 GABRG2 GART GCGR GCK GLO1 GLRA1 GLRA2 GPBAR1 GPR35 GRIA1 GRIN1 GRIN2B GRK2 GRK5 GRK6 GRM1 GRM2 GRM4 GRM5 GSK3A GSK3B GYS1 HCAR2 HCK HCRTR1 HCRTR2 HDAC1 HDAC10 HDAC2 HDAC3 HDAC4 HDAC5 HDAC6 HDAC7 HDAC8 HDAC9 HIPK1 HIPK2 HIPK3 HMGCR HPGD HPGDS HRAS HRH3 HSD17B1 HSD17B2 HSD17B3 HSF1 HSP90AA1 HSP90AB1 HSP90B1 HTR1A HTR2C HTR6 HTR7 HTT IDH1 IKBKB IMPDH1 IMPDH2 INSR ITGAV ITGB3 KCNA3 KCNA5 KCNJ3 KCNJ5 KCNJ6 KCNK3 KCNK9 KCNQ2 KCNQ3 KDM4E KIF11 LDHB LIMK1 LIMK2 LIPE LIPG LNPEP LRRK2 MAOA MAOB MAP2K1 MAP3K14 MAP3K19 MAP3K5 MAP3K7 MAP3K8 MAP4K4 MAPK10 MAPK11 MAPK9 MAPKAPK2 MAPT MBD2 MCHR1 MCL1 MDM2 MET METAP2 MGAM MGAT2 MKNK1 MMP12 MMP13 MMP16 MMP25 MMP3 MMP7 MMP8 MPG MTNR1B MTOR NAAA NAE1 NAMPT NAT1 NCOR1 NCOR2 NCSTN NEK1 NEK2 NEK6 NPBWR1 NPC1L1 NPY1R NPY2R NPY5R NQO2 NR1H3 NR1H4 NR1I3 NR4A1 NUAK1 NUDT1 ODC1 OGT OPRD1 OPRK1 OPRM1 OXTR P2RX3 P2RX7 PABPC1 PAK1 PAK2 PAK3 PARP2 PDE10A PDE2A PDE3A PDE3B PDE4B PDE4C PDE5A PDE6D PDE7A PDE8B PDE9A PDF PDGFRB PDK1 PDPK1 PGGT1B PI4KB PIK3C2A PIK3C2B PIK3C2G PIK3CA PIK3CB PIK3R1 PIM1 PIM2 PIM3 PIP4K2C PKM PKN1 PLA2G1B PLAA PLAT PLG PLK1 PLK2 PLK3 POLB POLK PPARD PPIA PPOX PPP1CA PREP PRKCD PRKCE PRKCH PRKDC PRSS1 PSEN1 PSEN2 PSENEN PTGER1 PTGES PTGIR PTK2 PTK2B PTK6 PTPN1 PTPN11 PTPN2 PTPRF PTPRS PYGL QPCT QPCTL RAF1 RAMP1 RARA RARB RARG RBP4 RET RIOK2 RIPK2 RIPK3 ROCK1 ROCK2 RPS6KA1 RPS6KA2 RPS6KA5 RPS6KB1 RXRA RXRG SAE1 SCD SCN10A SCN2A SCN9A SGK1 SGPL1 SIGMAR1 SIRT1 SIRT2 SLC19A1 SLC22A12 SLC46A1 SLC5A1 SLC5A2 SLC5A4 SLC6A9 SLC9A1 SMO SNCA SOAT1 SOAT2 SQLE SRC SRD5A1 SREBF2 SSTR4 STS TAAR1 TACR3 TARS1 TBXAS1 TDP2 TERT TGM2 TNKS TNKS2 TOP1 TOP2A TSPO TTK TTL TTR TUBB1 TUBB3 TYK2 TYMS TYR TYRO3 UBA2 UGT2B7 UTS2R VCP WEE1 XDH YES1

Column: Table_5.XLSX-Table_S5-AR_genes
Caption: of 945 AR-associated target genes were obtained (Supplementary Table 4). About 140 AR/YPFS-related genes (**Supplementary Table 5**)  Click here for additional data file
Genes (795): A2M AAGAB ABCA1 ABCB11 ABCC2 ABCC3 ABL2 ACE ADA ADAD1 ADAM33 ADAM8 ADCY10 ADH5 ADIPOQ ADM ADRB2 ADSL AGER AGPAT1 AGT AHI1 AICDA AIRE AKR1E2 ALB ANAPC1 ANXA1 AOC1 AP5B1 APOA1 APOA4 AQP3 AQP5 ARID1B ARSB ASIC3 ATF3 ATF6B BATF BCL11B BCL2L1 BCL2L12 BCL6 BDH1 BDNF BGLAP BLTP1 BMP6 BPIFA1 BRCA2 BRD2 BSND C3 C3AR1 C4A C5 C5AR2 CALCA CAMK4 CAMP CARD11 CARMIL2 CASP8 CAT CBX5 CCDC39 CCDC40 CCL1 CCL11 CCL13 CCL14 CCL17 CCL18 CCL2 CCL20 CCL22 CCL24 CCL26 CCL27 CCL3 CCL4 CCL5 CCL7 CCL8 CCN2 CCNO CCR1 CCR3 CCR4 CCR5 CCR6 CCR7 CCR8 CD14 CD163 CD164 CD19 CD1A CD1D CD2 CD200R1 CD244 CD274 CD28 CD2AP CD300A CD34 CD3D CD4 CD40 CD40LG CD5 CD55 CD63 CD68 CD69 CD79A CD80 CD83 CD86 CD8A CDH1 CDH26 CDHR3 CDSN CDX1 CEP89 CFAP221 CFAP298 CFAP300 CHD1 CHGA CHI3L1 CHIT1 CHRDL2 CHRNA1 CIITA CISH CLC CLCA1 CLCN3 CLEC16A CLEC1A CLEC7A COPS7A COTL1 COX4I2 COX5A CP CPN1 CREB1 CRH CRLF2 CROCC CRP CSF1 CSF2 CSF2RB CSF3 CSN1S1 CSN3 CST1 CST3 CST6 CSTA CTLA4 CTRL CTSE CX3CL1 CX3CR1 CXCL1 CXCL10 CXCL11 CXCL12 CXCL16 CXCL2 CXCL5 CXCL8 CXCL9 CXCR3 CXCR4 CXCR5 CYBB CYP27B1 CYP2A6 CYP2B6 CYP2C8 CYP2C9 CYP2D6 CYP2R1 CYP3A4 CYP3A5 CYP3A7 CYP4F22 CYSLTR1 CYSLTR2 DAW1 DCD DCXR DEFA1 DEFB1 DEFB104A DEFB4A DGKE DHRS7 DLG1 DMBT1 DNAAF1 DNAAF11 DNAAF19 DNAAF2 DNAAF3 DNAAF4 DNAAF5 DNAAF6 DNAH1 DNAH11 DNAH5 DNAH8 DNAI1 DNAI2 DNAJB13 DNAL1 DOCK8 DOP1A DPP10 DPP4 DRC1 DRC2 DRC4 DSC1 DSG1 DSP DUOX1 DYRK4 EBI3 ECM1 EDA EDARADD EDIL3 EDN1 EGR1 ELN EMSY ENO1 ENPP3 ENTPD1 ENTPD6 EPO EPRS1 EPS15 ERBB3 ERBB4 ETS1 EZH2 F2RL1 FAF2 FAM167A FAM20C FAM76B FAS FASLG FBN1 FCAR FCER1A FCER1G FCGR1A FCGR2A FCGR2B FCGR3A FCGR3B FCN2 FCRL3 FCRL5 FERD3L FGF12 FGF20 FGF5 FIP1L1 FLG FLG2 FLNC FN1 FOXJ1 FOXO3 FOXP3 FTH1 FTO GAA GAB2 GAB3 GAD1 GAD2 GAS2L2 GATA3 GBA1 GCH1 GHITM GJA1 GJB2 GLB1 GLCCI1 GLI3 GNLY GPR183 GPSM3 GPT GSDMA GSDMB GSTM1 GSTP1 GSTT1 GVQW3 GZMA GZMB H2AC18 H2AX H3C1 HAVCR1 HAVCR2 HDC HIF1A HLA-A HLA-B HLA-C HLA-DMA HLA-DMB HLA-DOA HLA-DOB HLA-DPA1 HLA-DPB1 HLA-DQA1 HLA-DQA2 HLA-DQB1 HLA-DQB2 HLA-DRA HLA-DRB1 HLA-DRB4 HLA-DRB5 HLA-G HMGB1 HMOX1 HMOX2 HNMT HP HRH1 HRH2 HSPA4 HSPA8 HSPG2 HYDIN ICAM2 ICAM3 ICE2 ICOS ICOSLG ID2 IDO1 IFNA2 IFNB1 IFNG IFNGR1 IFNL1 IFNLR1 IFT172 IFT46 IKBKG IKZF3 IL10 IL10RA IL11 IL12A IL12B IL12RB1 IL12RB2 IL13 IL13RA1 IL13RA2 IL15 IL15RA IL16 IL17A IL17D IL17F IL17RB IL18 IL18R1 IL18RAP IL19 IL1A IL1B IL1R1 IL1RAP IL1RAPL1 IL1RAPL2 IL1RN IL21 IL21R IL22 IL23A IL23R IL25 IL27 IL2RA IL2RB IL3 IL31 IL31RA IL33 IL33R IL37 IL3RA IL4 IL4R IL5 IL5RA IL6 IL6R IL6ST IL7 IL7R IL9 INPP5D INS IQCH IRAK3 IRAK4 IRF1 IRF4 ITCH ITGA4 ITGAL ITGAM ITGB1 ITGB2 ITSN2 IVL KCNE4 KCNJ11 KCNK2 KIF17 KIF3A KITLG KLK14 KLK4 KLK5 KLK6 KLK7 KMT2A KNG1 KRT14 KRT16 LAIR1 LALBA LAMA3 LCN1 LEP LEPR LGALS1 LGALS3 LGALS9 LORICRIN LPO LPP LRBA LRP1 LRRC32 LRRC56 LTA LTA4H LTB4R LTC4S LTF LY96 MANBA MAP2K5 MAPK3 MATN2 MBL2 MBP MC1R MCIDAS MEFV MICA MICB MME MPZ MRC1 MRGPRX2 MRPL4 MS4A2 MSH5 MSX1 MTHFR MTUS2 MUC1 MUC2 MUC4 MUC5AC MUC5B MUC7 MYC MYD88 MYDGF NAB2 NAGLU NAT2 NEU1 NEUROG3 NFATC2 NFE2L2 NFIA NFKB1 NFKBIA NGF NGFR NINJ1 NKAIN3 NLRP1 NLRP3 NME8 NMUR1 NOD1 NOD2 NOS3 NOTCH1 NOX1 NPS NPSR1 NPY NTF3 NTF4 NTSR2 ODAD1 ODAD2 ODAD3 ODAD4 OFD1 ORAI1 ORMDL3 OSM OSTF1 OVOL1 P2RY12 P2RY6 PAG1 PAPPA PBX2 PDC PDCD1 PDCD1LG2 PDCL PF4 PFN1 PGM3 PHB1 PHC3 PHF11 PHLDB1 PI3 PIN1 PIP PITX2 PLA2G4A PLA2G6 PLCG2 PMP2 PMP22 PNPLA6 POMC POSTN POU2AF1 PPBP PPIG PPM1A PPP1R3F PRDM16 PRG2 PRKAR1B PRTN3 PSIP1 PSMB8 PSMB9 PSORS1C1 PTGDR PTGDR2 PTGDS PTHLH PTPN22 PTPRC PVALB RAD50 RAG1 RAG2 RANBP6 RBFOX1 RBFOX3 RBM17 RBX1 RELA RETN RETREG1 RFXANK RHOA RMI2 RNASE2 RNASE3 RNF39 RPGR RPS23 RSPH1 RSPH3 RSPH4A RSPH9 RTEL1 RTF1 RXRB RYBP S100A4 S100A7 SCG2 SCGB1A1 SCGB2A1 SCGB2A2 SCGB3A2 SCP2 SDAD1 SELL SELP SEMA3A SEMA6A SERPINA1 SERPINA3 SERPINB1 SERPINB3 SERPINB4 SERPINC1 SERPINE1 SERPINF1 SFTPA1 SFTPA2 SFTPB SFTPD SHH SIGLEC5 SIGLEC8 SIK3 SIM2 SIPA1 SKOR1 SLAMF1 SLAMF8 SLC18A3 SLC22A1 SLC22A2 SLC22A4 SLC22A5 SLC22A8 SLC25A46 SLC26A2 SLC26A4 SLC26A5 SLC37A4 SLCO1A2 SLCO1B1 SLCO1B3 SLCO2B1 SLPI SMAD2 SMAD3 SNAPC5 SOCS1 SOCS3 SOD1 SPAG1 SPDEF SPEF2 SPI1 SPINK5 SPINK9 SPN SPP1 SPRED1 SPRR2A SPRR2B SPTBN2 SST ST14 ST8SIA2 STARD7 STAT1 STAT3 STAT5A STAT5B STAT6 STIM1 STK11 STK36 SUCLG2 SUOX SUV39H1 SVIP SYCP2L TAC1 TACR2 TAFA2 TAP1 TAP2 TAPBP TAS2R10 TAS2R14 TBX21 TBXT TET2 TF TGFB1 TGFB2 TGFB3 TGFBR2 TGFBR3 TGIF1 TGM3 TH THBD THY1 TIMD4 TIMP1 TIPIN TIRAP TJP1 TLR1 TLR10 TLR2 TLR3 TLR4 TLR6 TLR7 TLR8 TMEM108 TMEM232 TMEM79 TNC TNF TNFAIP3 TNFRSF10A TNFRSF14 TNFRSF18 TNFRSF1A TNFRSF1B TNFRSF25 TNFRSF4 TNFRSF8 TNFSF10 TNFSF11 TNFSF13B TNFSF15 TNFSF18 TNFSF4 TNFSF8 TNIP1 TNNI3 TNS1 TPMT TPO TPSAB1 TPT1 TRAF3IP2 TRAF6 TRPC1 TRPM8 TSLP TTC12 TUSC1 UBAC2 UCN USP38 VAV3 VEGFA VIP VIPR1 VIPR2 VKORC1 VPS52 WAS WDR36 WNT2B XCL1 XKR6 YBX2 ZAP70 ZBTB10 ZMYND10 ZNF776 ZWILCH

Column: Table_5.XLSX-Table_S5-AR_YPFS-related_genes
Caption: of 945 AR-associated target genes were obtained (Supplementary Table 4). About 140 AR/YPFS-related genes (**Supplementary Table 5**)  Click here for additional data file
Genes (140): ABCB1 ABCC1 ADAM10 ADAM17 ADORA3 ADRA1A AHR AKR1B1 AKT1 ALOX15 ALOX5 ALOX5AP AR ARG1 ATP12A ATP4A BCHE BCL2 BCL2A1 BDKRB1 BDKRB2 BLK C5AR1 CA5A CALCRL CASP3 CCR9 CETP CFD CFTR CHIA CHRM1 CHRM2 CHRM3 CHRM4 CHRM5 CMA1 CNR1 CNR2 CTSG CXCR1 CXCR2 CYP11B1 CYP11B2 CYP1B1 CYP2C19 DHODH EGFR ELANE ERBB2 ESR1 ESR2 FABP4 FCER2 G6PD GABRA2 GABRB2 GUSB HDAC11 HRH4 HSD11B1 HSD11B2 HTR2A ICAM1 IGF1R IL2 ITK JAK1 JAK2 JAK3 JUN KCNH2 KDR KIT LCK LYN MAPK1 MAPK14 MAPK8 MIF MMP1 MMP2 MMP9 MPO MTNR1A MYLK NOS1 NOS2 NOX4 NR1H2 NR3C1 NR3C2 NTRK1 NTRK2 NTRK3 PARP1 PDE4A PDE4D PDGFRA PFKFB3 PGR PIK3CD PIK3CG PLA2G2A PLA2G7 PLAU PON1 PPARA PPARG PRF1 PRKCA PRKCQ PTAFR PTGER2 PTGER3 PTGER4 PTGS1 PTGS2 PTPN6 RORA RORC SELE SERPINA6 SHBG SLC6A2 SLC6A3 SLC6A4 SRD5A2 SYK TACR1 TAS2R31 TBXA2R TGFBR1 TGM1 TLR9 TRPA1 TRPV1 TXK VCAM1 VDR

Column: Table_4.XLSX-AR_related_target_genes-gene_symbol
Caption: and the removal of duplicates, a total of 945 AR-associated target genes were obtained (**Supplementary Table 4**)  Click here for additional data file
Genes (934): A2M AAGAB ABCA1 ABCB1 ABCB11 ABCC1 ABCC2 ABCC3 ABL2 ACE ADA ADAD1 ADAM10 ADAM17 ADAM33 ADAM8 ADCY10 ADH5 ADIPOQ ADM ADORA3 ADRA1A ADRB2 ADSL AGER AGPAT1 AGT AHI1 AHR AICDA AIRE AKR1B1 AKR1E2 AKT1 ALB ALOX15 ALOX5 ALOX5AP ANAPC1 ANXA1 AOC1 AP5B1 APOA1 APOA4 AQP3 AQP5 AR ARG1 ARID1B ARSB ASIC3 ATF3 ATF6B ATP12A ATP4A BATF BCHE BCL11B BCL2 BCL2A1 BCL2L1 BCL2L12 BCL6 BDH1 BDKRB1 BDKRB2 BDNF BGLAP BLK BLTP1 BMP6 BPIFA1 BRCA2 BRD2 BSND C3 C3AR1 C4A C5 C5AR1 C5AR2 CA5A CALCA CALCRL CAMK4 CAMP CARD11 CARMIL2 CASP3 CASP8 CAT CBX5 CCDC39 CCDC40 CCL1 CCL11 CCL13 CCL14 CCL17 CCL18 CCL2 CCL20 CCL22 CCL24 CCL26 CCL27 CCL3 CCL4 CCL5 CCL7 CCL8 CCN2 CCNO CCR1 CCR3 CCR4 CCR5 CCR6 CCR7 CCR8 CCR9 CD14 CD163 CD164 CD19 CD1A CD1D CD2 CD200R1 CD244 CD274 CD28 CD2AP CD300A CD34 CD3D CD4 CD40 CD40LG CD5 CD55 CD63 CD68 CD69 CD79A CD80 CD83 CD86 CD8A CDH1 CDH26 CDHR3 CDSN CDX1 CEP89 CETP CFAP221 CFAP298 CFAP300 CFD CFTR CHD1 CHGA CHI3L1 CHIA CHIT1 CHRDL2 CHRM1 CHRM2 CHRM3 CHRM4 CHRM5 CHRNA1 CIITA CISH CLC CLCA1 CLCN3 CLEC16A CLEC1A CLEC7A CMA1 CNR1 CNR2 COPS7A COTL1 COX4I2 COX5A CP CPN1 CREB1 CRH CRLF2 CROCC CRP CSF1 CSF2 CSF2RB CSF3 CSN1S1 CSN3 CST1 CST3 CST6 CSTA CTLA4 CTRL CTSE CTSG CX3CL1 CX3CR1 CXCL1 CXCL10 CXCL11 CXCL12 CXCL16 CXCL2 CXCL5 CXCL8 CXCL9 CXCR1 CXCR2 CXCR3 CXCR4 CXCR5 CYBB CYP11B1 CYP11B2 CYP1B1 CYP27B1 CYP2A6 CYP2B6 CYP2C19 CYP2C8 CYP2C9 CYP2D6 CYP2R1 CYP3A4 CYP3A5 CYP3A7 CYP4F22 CYSLTR1 CYSLTR2 DAW1 DCD DCXR DEFA1 DEFB1 DEFB104A DEFB4A DGKE DHODH DHRS7 DLG1 DMBT1 DNAAF1 DNAAF11 DNAAF19 DNAAF2 DNAAF3 DNAAF4 DNAAF5 DNAAF6 DNAH1 DNAH11 DNAH5 DNAH8 DNAI1 DNAI2 DNAJB13 DNAL1 DOCK8 DOP1A DPP10 DPP4 DRC1 DRC2 DRC4 DSC1 DSG1 DSP DUOX1 DYRK4 EBI3 ECM1 EDA EDARADD EDIL3 EDN1 EGFR EGR1 ELANE ELN EMSY ENO1 ENPP3 ENTPD1 ENTPD6 EPO EPRS1 EPS15 ERBB2 ERBB3 ERBB4 ESR1 ESR2 ETS1 EZH2 F2RL1 FABP4 FAF2 FAM167A FAM20C FAM76B FAS FASLG FBN1 FCAR FCER1A FCER1G FCER2 FCGR1A FCGR2A FCGR2B FCGR3A FCGR3B FCN2 FCRL3 FCRL5 FERD3L FGF12 FGF20 FGF5 FIP1L1 FLG FLG2 FLNC FN1 FOXJ1 FOXO3 FOXP3 FTH1 FTO G6PD GAA GAB2 GAB3 GABRA2 GABRB2 GAD1 GAD2 GAS2L2 GATA3 GBA1 GCH1 GHITM GJA1 GJB2 GLB1 GLCCI1 GLI3 GNLY GPR183 GPSM3 GPT GSDMA GSDMB GSTM1 GSTP1 GSTT1 GUSB GVQW3 GZMA GZMB H2AC18 H2AX H3C1 HAVCR1 HAVCR2 HDAC11 HDC HIF1A HLA-A HLA-B HLA-C HLA-DMA HLA-DMB HLA-DOA HLA-DOB HLA-DPA1 HLA-DPB1 HLA-DQA1 HLA-DQA2 HLA-DQB1 HLA-DQB2 HLA-DRA HLA-DRB1 HLA-DRB4 HLA-DRB5 HLA-G HMGB1 HMOX1 HMOX2 HNMT HP HRH1 HRH2 HRH4 HSD11B1 HSD11B2 HSPA4 HSPA8 HSPG2 HTR2A HYDIN ICAM1 ICAM2 ICAM3 ICE2 ICOS ICOSLG ID2 IDO1 IFNA2 IFNB1 IFNG IFNGR1 IFNL1 IFNLR1 IFT172 IFT46 IGF1R IKBKG IKZF3 IL10 IL10RA IL11 IL12A IL12B IL12RB1 IL12RB2 IL13 IL13RA1 IL13RA2 IL15 IL15RA IL16 IL17A IL17D IL17F IL17RB IL18 IL18R1 IL18RAP IL19 IL1A IL1B IL1R1 IL1RAP IL1RAPL1 IL1RAPL2 IL1RN IL2 IL21 IL21R IL22 IL23A IL23R IL25 IL27 IL2RA IL2RB IL3 IL31 IL31RA IL33 IL33R IL37 IL3RA IL4 IL4R IL5 IL5RA IL6 IL6R IL6ST IL7 IL7R IL9 INPP5D INS IQCH IRAK3 IRAK4 IRF1 IRF4 ITCH ITGA4 ITGAL ITGAM ITGB1 ITGB2 ITK ITSN2 IVL JAK1 JAK2 JAK3 JUN KCNE4 KCNH2 KCNJ11 KCNK2 KDR KIF17 KIF3A KIT KITLG KLK14 KLK4 KLK5 KLK6 KLK7 KMT2A KNG1 KRT14 KRT16 LAIR1 LALBA LAMA3 LCK LCN1 LEP LEPR LGALS1 LGALS3 LGALS9 LORICRIN LPO LPP LRBA LRP1 LRRC32 LRRC56 LTA LTA4H LTB4R LTC4S LTF LY96 LYN MANBA MAP2K5 MAPK1 MAPK14 MAPK3 MAPK8 MATN2 MBL2 MBP MC1R MCIDAS MEFV MICA MICB MIF MME MMP1 MMP2 MMP9 MPO MPZ MRC1 MRGPRX2 MRPL4 MS4A2 MSH5 MSX1 MTHFR MTNR1A MTUS2 MUC1 MUC2 MUC4 MUC5AC MUC5B MUC7 MYC MYD88 MYDGF MYLK NAB2 NAGLU NAT2 NEU1 NEUROG3 NFATC2 NFE2L2 NFIA NFKB1 NFKBIA NGF NGFR NINJ1 NKAIN3 NLRP1 NLRP3 NME8 NMUR1 NOD1 NOD2 NOS1 NOS2 NOS3 NOTCH1 NOX1 NOX4 NPS NPSR1 NPY NR1H2 NR3C1 NR3C2 NTF3 NTF4 NTRK1 NTRK2 NTRK3 NTSR2 ODAD1 ODAD2 ODAD3 ODAD4 OFD1 ORAI1 ORMDL3 OSM OSTF1 OVOL1 P2RY12 P2RY6 PAG1 PAPPA PARP1 PBX2 PDC PDCD1 PDCD1LG2 PDCL PDE4A PDE4D PDGFRA PF4 PFKFB3 PFN1 PGM3 PGR PHB1 PHC3 PHF11 PHLDB1 PI3 PIK3CD PIK3CG PIN1 PIP PITX2 PLA2G2A PLA2G4A PLA2G6 PLA2G7 PLAU PLCG2 PMP2 PMP22 PNPLA6 POMC PON1 POSTN POU2AF1 PPARA PPARG PPBP PPIG PPM1A PPP1R3F PRDM16 PRF1 PRG2 PRKAR1B PRKCA PRKCQ PRTN3 PSIP1 PSMB8 PSMB9 PSORS1C1 PTAFR PTGDR PTGDR2 PTGDS PTGER2 PTGER3 PTGS1 PTGS2 PTHLH PTPN22 PTPN6 PTPRC PVALB RAD50 RAG1 RAG2 RANBP6 RBFOX1 RBFOX3 RBM17 RBX1 RELA RETN RETREG1 RFXANK RHOA RMI2 RNASE2 RNASE3 RNF39 RORA RORC RPGR RPS23 RSPH1 RSPH3 RSPH4A RSPH9 RTEL1 RTF1 RXRB RYBP S100A4 S100A7 SCG2 SCGB1A1 SCGB2A1 SCGB2A2 SCGB3A2 SCP2 SDAD1 SELE SELL SELP SEMA3A SEMA6A SERPINA1 SERPINA3 SERPINA6 SERPINB1 SERPINB3 SERPINB4 SERPINC1 SERPINE1 SERPINF1 SFTPA1 SFTPA2 SFTPB SFTPD SHBG SHH SIGLEC5 SIGLEC8 SIK3 SIM2 SIPA1 SKOR1 SLAMF1 SLAMF8 SLC18A3 SLC22A1 SLC22A2 SLC22A4 SLC22A5 SLC22A8 SLC25A46 SLC26A2 SLC26A4 SLC26A5 SLC37A4 SLC6A2 SLC6A3 SLC6A4 SLCO1A2 SLCO1B1 SLCO1B3 SLCO2B1 SLPI SMAD2 SMAD3 SNAPC5 SOCS1 SOCS3 SOD1 SPAG1 SPDEF SPEF2 SPI1 SPINK5 SPINK9 SPN SPP1 SPRED1 SPRR2A SPRR2B SPTBN2 SRD5A2 SST ST14 ST8SIA2 STARD7 STAT1 STAT3 STAT5A STAT5B STAT6 STIM1 STK11 STK36 SUCLG2 SUOX SUV39H1 SVIP SYCP2L SYK TAC1 TACR1 TACR2 TAFA2 TAP1 TAP2 TAPBP TAS2R10 TAS2R14 TAS2R31 TBX21 TBXA2R TBXT TET2 TF TGFB1 TGFB2 TGFB3 TGFBR1 TGFBR2 TGFBR3 TGIF1 TGM1 TGM3 TH THBD THY1 TIMD4 TIMP1 TIPIN TIRAP TJP1 TLR1 TLR10 TLR2 TLR3 TLR4 TLR6 TLR7 TLR8 TLR9 TMEM108 TMEM232 TMEM79 TNC TNF TNFAIP3 TNFRSF10A TNFRSF14 TNFRSF18 TNFRSF1A TNFRSF1B TNFRSF25 TNFRSF4 TNFRSF8 TNFSF10 TNFSF11 TNFSF13B TNFSF15 TNFSF18 TNFSF4 TNFSF8 TNIP1 TNNI3 TNS1 TPMT TPO TPSAB1 TPT1 TRAF3IP2 TRAF6 TRPA1 TRPC1 TRPM8 TRPV1 TSLP TTC12 TUSC1 TXK UBAC2 UCN USP38 VAV3 VCAM1 VDR VEGFA VIP VIPR1 VIPR2 VKORC1 VPS52 WAS WDR36 WNT2B XCL1 XKR6 YBX2 ZAP70 ZBTB10 ZMYND10 ZNF776 ZWILCH

Column: Table_4.XLSX-AR_related_genes_from_GeneCards-gene_symbol
Caption: and the removal of duplicates, a total of 945 AR-associated target genes were obtained (**Supplementary Table 4**)  Click here for additional data file
Genes (1246): A2M AAGAB ABCA1 ABCB1 ABCB5 ABCB9 ABCC1 ABCF1 ABHD12 ABL2 ABO ABT1 ACADS ACE ACTR1A ADA ADAD1 ADAM10 ADAM17 ADAM33 ADAM8 ADAMTS4 ADCY10 ADH5 ADIPOQ ADM ADNP ADO ADORA3 ADRA1A ADRA2A ADRB2 ADSL AFF4 AGER AGPAT1 AGT AHI1 AHR AICDA AIRE AKAP11 AKR1B1 AKR1C2 AKR1E2 AKT1 ALB ALDH2 ALG9 ALOX15 ALOX5 ALOX5AP ANAPC1 ANKH ANKRD46 ANXA1 AOC1 AP5B1 APOA1 APOA2 APOA4 APOA5 APOC3 AQP2 AQP3 AQP5 AR ARG1 ARHGAP15 ARHGAP27 ARHGEF16 ARID1B ARL17A ARSB ASCL2 ASIC3 ATF3 ATF6 ATF6B ATG16L1 ATG4B ATG9B ATP10B ATP12A ATP4A ATP5MG ATXN2 B3GALT4 B4GALT3 BACH2 BAK1 BANF1 BATF3 BCL2 BCL2L1 BCL2L11 BCL2L12 BCL6 BCL9L BDH1 BDKRB1 BDKRB2 BDNF BGLAP BLK BLTP1 BMP6 BNC2 BPIFA1 BRCA2 BRD2 BSND BTG4 BTN2A1 BTN2A2 BTN3A1 BTN3A2 BTN3A3 BUD13 C12orf43 C3 C3AR1 C4A C5 C5AR1 C6orf47 CA5A CACFD1 CALCA CALCRL CAMK4 CAMP CAPSL CARD11 CARD6 CARMIL2 CASC3 CASP3 CASP8 CAT CBLN1 CCDC39 CCDC40 CCDC91 CCHCR1 CCL1 CCL11 CCL13 CCL14 CCL17 CCL18 CCL2 CCL20 CCL22 CCL24 CCL26 CCL27 CCL3 CCL4 CCL5 CCL7 CCL8 CCN2 CCNO CCR1 CCR2 CCR3 CCR4 CCR5 CCR6 CCR7 CCR8 CCR9 CD14 CD160 CD163 CD164 CD19 CD1A CD1D CD2 CD200R1 CD200R1L CD244 CD247 CD274 CD28 CD2AP CD34 CD3D CD4 CD40 CD40LG CD5 CD55 CD6 CD63 CD68 CD69 CD79A CD80 CD83 CD86 CD8A CD93 CDC23 CDH1 CDHR3 CDK2AP1 CDSN CDX1 CEBPA CELF2 CEP19 CEP57 CEP89 CETP CFAP126 CFAP221 CFAP298 CFAP300 CFD CFTR CHGA CHI3L1 CHIA CHIT1 CHRDL2 CHRM2 CHRM3 CHUK CIITA CIMIP4 CISH CLC CLCA1 CLCN3 CLDN14 CLEC16A CLEC7A CLK3 CLSTN1 CMA1 CNR2 COG6 COL15A1 COPS7A COTL1 COX4I2 COX5A CP CREB1 CREG1 CRH CRLF2 CROCC CRP CRTAP CRTC3 CSDC2 CSF1 CSF2 CSF2RB CSF3 CSK CSN1S1 CSN3 CSNK2B CST1 CST3 CST6 CSTA CTLA4 CTNND1 CTRL CTSE CTSG CX3CL1 CX3CR1 CXCL1 CXCL10 CXCL11 CXCL12 CXCL2 CXCL5 CXCL8 CXCL9 CXCR1 CXCR2 CXCR3 CXCR4 CXCR5 CYBB CYP1A1 CYP1A2 CYP24A1 CYP27B1 CYP2B6 CYP2C19 CYP2C9 CYP2D6 CYP2R1 CYP3A4 CYP3A5 CYP4F22 CYSLTR1 CYSLTR2 D2HGDH DAW1 DAXX DCAF1 DCAF5 DCD DCXR DDAH2 DDX31 DDX39B DDX6 DEDD DEFA1 DEFB1 DEFB104A DEFB4A DGKE DHODH DHRS7 DHX16 DIDO1 DLG1 DMBT1 DMXL1 DNAAF1 DNAAF11 DNAAF19 DNAAF2 DNAAF3 DNAAF4 DNAAF5 DNAAF6 DNAH1 DNAH11 DNAH5 DNAH8 DNAI1 DNAI2 DNAJB13 DNAL1 DOCK8 DOP1A DPP10 DPP4 DPY19L3 DRC1 DRC2 DRC4 DSC1 DSG1 DSP DUOX1 DUSP12 DYRK4 EBI3 ECM1 EDIL3 EDN1 EGFL8 EGFR EGR1 EGR2 ELANE ELN EMSY ENO1 ENPP3 ENTPD1 ENTPD6 EP300 EPO EPRS1 EPS15 ERBB2 ERBB3 ERBB4 ESR1 ESR2 ETS1 EYA2 EZH2 F2R F2RL1 FAF2 FAM167A FAM177A1 FAM193B FAM20C FAM76B FAS FASLG FBH1 FBN1 FBXL2 FBXO22 FCAR FCER1A FCER1G FCER2 FCGR1A FCGR2A FCGR2B FCGR3A FCGR3B FCN2 FCRL3 FCRL5 FERD3L FGF20 FGF5 FGL2 FIP1L1 FKBPL FLG FLI1 FLNC FN1 FOSL2 FOXJ1 FOXO1 FOXO3 FOXP3 FOXR1 FTH1 FTO G6PD GAA GAL3ST2 GARIN4 GAS2L2 GATA3 GBA1 GFRA3 GHITM GIMAP1 GIMAP2 GIMAP4 GIMAP5 GIMAP6 GIMAP7 GJA1 GJA10 GJB2 GLB1 GLCCI1 GLI3 GNLY GNPDA1 GPA33 GPANK1 GPATCH1 GPN1 GPR18 GPR183 GPSM3 GPT GSAP GSDMA GSDMB GSTM1 GSTP1 GSTT1 GUSB GVQW3 GZMA GZMB H1-3 H1-6 H2AC18 H2AX H2BC5 H4C3 HAVCR1 HAVCR2 HDAC11 HDC HFE HIF1A HINFP HLA-A HLA-B HLA-C HLA-DMA HLA-DMB HLA-DOA HLA-DOB HLA-DPA1 HLA-DPB1 HLA-DQA1 HLA-DQA2 HLA-DQB1 HLA-DQB2 HLA-DRA HLA-DRB1 HLA-DRB4 HLA-DRB5 HLA-G HMGB1 HMGCR HMGN4 HMOX1 HMOX2 HNMT HP HRH1 HRH2 HRH3 HRH4 HS3ST3B1 HSD11B1 HSD11B2 HSD17B4 HSPA4 HSPA8 HSPG2 HTR2A HYDIN ICAM1 ICAM2 ICAM3 ICE2 ICOS ICOSLG ID2 IDO1 IFNA2 IFNB1 IFNG IFNGR1 IFNL1 IFNLR1 IFT172 IFT46 IGF1R IKBKG IKZF3 IKZF4 IL10 IL10RA IL11 IL12A IL12B IL12RB1 IL12RB2 IL13 IL13RA1 IL13RA2 IL15 IL15RA IL16 IL17A IL17C IL17D IL17F IL17RB IL18 IL18R1 IL18RAP IL19 IL1A IL1B IL1R1 IL1RAPL1 IL1RAPL2 IL1RN IL2 IL21 IL21R IL22 IL23A IL23R IL25 IL27 IL2RA IL2RB IL3 IL31 IL31RA IL33 IL37 IL3RA IL4 IL4R IL5 IL5RA IL6 IL6R IL6ST IL7 IL7R IL9 INPP5D INS IP6K3 IQCH IQGAP1 IRAK4 IRF1 IRF4 ITCH ITGA4 ITGAL ITGAM ITGB1 ITGB2 ITGB8 ITK ITPKA ITPKB ITSN2 IVL JAK1 JAK2 JAK3 JAZF1 JUN KCNE3 KCNE4 KCNG1 KCNH2 KCNJ11 KCNK2 KDR KIF17 KIF3A KIFC1 KIT KITLG KLF12 KLF5 KLF6 KLK14 KLK3 KLK4 KLK5 KLK6 KLK7 KMT2A KNG1 KRT14 KRT16 KRT222 KRTAP3-2 LACTB LALBA LAMA3 LAYN LCK LCN1 LEMD2 LEP LEPR LGALS1 LGALS3 LGALS9 LIME1 LINGO4 LITAF LMAN2 LMBRD2 LORICRIN LPO LPP LRG1 LRP1 LRRC32 LRRC43 LRRC56 LRRIQ3 LSM2 LSM4 LTA LTA4H LTB4R LTB4R2 LTC4S LTF LY6G5B LYN MAN2C1 MANBA MAP2K5 MAP3K11 MAPK1 MAPK14 MAPK3 MAPK8 MATN2 MBL2 MBP MC1R MCIDAS MDC1 MDN1 MEFV MEIKIN MERTK MFAP2 MICA MICB MIER1 MIF MLN MME MMEL1 MMP1 MMP2 MMP8 MMP9 MOB4 MPO MPST MPZ MRC1 MRGPRX2 MRPL4 MS4A1 MS4A2 MSH5 MSI1 MSX1 MTHFR MTNR1A MTOR MTRFR MTUS2 MUC1 MUC2 MUC22 MUC4 MUC5AC MUC5B MUC7 MUCL1 MUS81 MYB MYC MYD88 MYDGF MYH11 MYLK NAB2 NAGLU NANP NAT2 NCF4 NCSTN NDFIP1 NDUFAF1 NDUFS2 NEGR1 NEK6 NELFE NEU1 NFATC1 NFATC2 NFE2L2 NFIA NFKB1 NFKBIA NFKBIL1 NGF NGFR NGRN NINL NIPSNAP3B NKAIN3 NLRP3 NME8 NOD1 NOD2 NOS1 NOS2 NOS3 NOTCH1 NOTCH4 NOX1 NOX4 NPS NPSR1 NPY NR1H2 NR3C1 NRBP1 NRM NRROS NSD1 NTF3 NTF4 NTRK1 NTRK2 NTRK3 NUB1 OAZ3 OBP2B ODAD1 ODAD2 ODAD3 ODAD4 OFD1 OGFOD2 OLIG3 ORAI1 ORMDL3 OSM OSTF1 OTULIN OVOL1 OXA1L P2RX4 P2RY12 PAK2 PAPPA PARP1 PBX2 PCDHB7 PCSK7 PCYT1A PDC PDCD1 PDCL PDE4A PDE4D PDGFRA PDLIM7 PF4 PFKFB3 PFN1 PGM3 PHB1 PHC3 PHETA1 PHF1 PHF11 PHF19 PHLDB1 PI3 PIGX PIK3CD PIK3CG PIP PIP5K1A PITPNM2 PITX2 PLA2G2A PLA2G4A PLA2G5 PLA2G6 PLA2G7 PLAT PLAU PLB1 PLCG2 PLCL1 PMEL PMP2 PMP22 PNPLA6 POLD3 POMC PON1 POSTN POU2AF1 POU2F1 POU5F1 PPARA PPARG PPBP PPCDC PPIG PPM1A PPP1CB PPP1R10 PPP1R3F PPP2R1B PPP2R3C PPT2 PRDM16 PRELID1 PRF1 PRG2 PRKAR1B PRKCA PRKCQ PRM2 PRM3 PRMT2IP PROK2 PRPF6 PRR5L PRTN3 PRXL2B PSEN2 PSIP1 PSMA6 PSMB8 PSMB9 PSORS1C1 PSORS1C2 PTAFR PTGDR PTGDR2 PTGDS PTGER2 PTGER3 PTGS1 PTGS2 PTHLH PTPN12 PTPN22 PTPN6 PTPRC PTPRK PTTG1 PVALB PXYLP1 PYGB RAB5B RAD50 RAD51B RAG1 RAG2 RALGAPA1 RANBP6 RAPGEFL1 RARA RASA2 RBFOX1 RBFOX3 RBKS RBM17 RBX1 RCSD1 REL RELA RELCH RERE RETN RETREG1 RFTN2 RFXANK RGL2 RGS14 RGS19 RHOA RING1 RMI2 RNASE2 RNASE3 RNF144A RNF168 RNF214 RNF39 RORA RORC RPGR RPP25 RPS23 RPS25 RPS26 RPS6KC1 RSPH1 RSPH3 RSPH4A RSPH9 RTEL1 RTF1 RTP3 RUNX1 RUNX3 RXRB RYBP S100A12 S100A4 S100A7 SAPCD1 SCAMP2 SCAMP5 SCG2 SCGB1A1 SCGB2A1 SCGB2A2 SCGB3A2 SCP2 SDAD1 SDHC SDK1 SELE SELL SELP SEMA3A SEMA6A SENP5 SERPINA1 SERPINA3 SERPINA6 SERPINB1 SERPINC1 SERPINE1 SERPINF1 SESN3 SETD4 SETDB1 SFTA2 SFTPA1 SFTPA2 SFTPB SFTPD SH2B3 SHH SIGLEC5 SIGLEC8 SIK2 SIK3 SIM2 SIN3A SIPA1 SKI SKIC2 SKOR1 SLAMF1 SLAMF8 SLC15A2 SLC18A3 SLC22A2 SLC22A4 SLC22A5 SLC25A33 SLC25A36 SLC25A46 SLC26A2 SLC26A4 SLC26A5 SLC2A4RG SLC35D1 SLC45A1 SLC68A1 SLC6A4 SLC7A10 SLC9B1 SLCO1B1 SLPI SMAD2 SMAD3 SMAD4 SMARCE1 SNAPC5 SNX27 SOCS1 SOCS3 SOD1 SPAG1 SPATA45 SPDEF SPEF2 SPHKAP SPINK5 SPINK9 SPN SPP1 SPPL3 SPRY4 SPSB1 SPTBN2 SST ST14 ST8SIA2 STARD6 STAT1 STAT3 STAT5A STAT5B STAT6 STK11 STK36 STUM STX18 SUCLG2 SUFU SULT1A1 SULT1A2 SUOX SUPT7L SURF6 SVIP SYCP2L SYK SYNGAP1 TAC1 TACR1 TACR2 TAFA2 TAP1 TAP2 TAPBP TATDN3 TAX1BP1 TBX21 TBXA2R TBXT TCF19 TCF7 TCHH TCHHL1 TEF TESPA1 TET2 TF TGFB1 TGFB2 TGFB3 TGFBR1 TGFBR2 TGFBR3 TGIF1 TGM1 TGM3 TH THAP4 THBD THEM4 THEMIS THY1 TIMD4 TIMP1 TIMP2 TIPIN TIRAP TJP1 TLR1 TLR10 TLR2 TLR3 TLR4 TLR6 TLR7 TLR8 TLR9 TM9SF2 TMEM108 TMEM232 TMEM79 TMPPE TNC TNF TNFAIP3 TNFAIP8 TNFRSF10A TNFRSF11A TNFRSF14 TNFRSF18 TNFRSF1A TNFRSF1B TNFRSF4 TNFRSF6B TNFRSF8 TNFSF10 TNFSF11 TNFSF13B TNFSF18 TNFSF4 TNFSF8 TNNI3 TNP1 TNP2 TNS1 TOMM40L TPD52 TPMT TPO TPRG1 TPSAB1 TPT1 TRAF1 TRAF6 TREH TRMT10C TRPA1 TRPC1 TRPM8 TRPV1 TSHZ2 TSLP TTC6 TUSC1 TXK UBAC2 UBC UBXN7 UCKL1 UCN UIMC1 UPK2 VASH2 VAV3 VCAM1 VDR VEGFA VIP VIPR1 VIPR2 VKORC1 VPS11 VPS52 VTI1B WAS WDR36 WDR43 WDR46 WIPF2 WNT2B XCL1 XKR6 XPNPEP3 YBX2 ZAP70 ZBTB10 ZBTB38 ZCCHC10 ZCCHC2 ZDHHC12 ZFP36L1 ZFP64 ZFYVE26 ZMYND10 ZMYND8 ZNF217 ZNF322 ZNF346 ZNF365 ZNF507 ZNF512 ZNF652 ZNF687 ZNF774 ZNF776 ZPBP2 ZPR1 ZWILCH
